Paper: PMC9518822
Gene lists read by software from the paper's tables and supplementary files (Rummagene). Names were converted to human gene symbols, whatever the organism studied; row order is not kept.

Column: viruses-14-01694.nxml--Gene_Names
Caption: asparagine synthetase (ASNS), and down-regulation of heme oxygenase (HMOX1) are correlated with cirrhosis [55] (**Table 3**)  Genes associated with liver pathology according to the DisGeNET database [44]HRasCTTNDFFAYKT6PPIFACTN1EPB41L2HMOXASNS
Genes (5): ACTN1 CDKN2A CTTN HRAS SPX

Column: viruses-14-01694.nxml--Regulation
Genes (14): ASNS COPS5 CTH DFFA EPB41L2 GBE1 HK2 HMOX1 HRAS LRPPRC NIP7 PSMG1 SRM YKT6
